Paper: PMC11157137
Source: Rummagene, which extracts columns of genes from supplementary tables. Genes are given as human symbols even where the study used another organism, and not in the table's order.

Column: rkae065.nxml-Table_1-Patient_ID; rkae065_supplementary_data.docx-0-RP_number
Genes (7): IDH3B, RPGR, PDE6G, PROM1, PRPF31, PDE6A, PRPF8

Column: rkae065.nxml-Table_2-Patient_ID
Genes (6): HMGB1, PDE6A, IL6, CRP, IL18, PROM1
